Paper: PMC13737083
Source: Rummagene, which extracts columns of genes from supplementary tables. Genes are given as human symbols even where the study used another organism, and not in the table's order.

Column: 42003_2026_10674_MOESM1_ESM.pdf-2-Upregulated
Genes (6): AQR, CRNKL1, DROSHA, EXOSC10, HNRNPU, MRPL44

Column: 42003_2026_10674_MOESM3_ESM.xlsx-Figure_3D_cluster_genes-Protein_names_by_cluster_k_4
Genes (906): ABCC5, ABHD10, ABHD17B, ACAA2, ACAD8, ACADM, ACADSB, ACOT13, ACSF3, ACVR1B, ADAM10, ADCY9, ADGRG1, AFG3L2, AGPAT5, AIMP2, AK4, AK6, AKAP10, AKAP17A, ALDH3A2, ALDH4A1, ALDH5A1, ALDH6A1, ALDH7A1, ALG13, ALG2, ALG9, ALK, ALKBH5, ALS2, ANAPC1, ANAPC10, ANGEL2, ANK3, ANKRD46, ANKRD54, APLP2, APMAP, APOA1, APOE, APOM, APOOL, APP, APTX, AQR, ARAF, ARF4, ARFIP2, ARHGEF9, ARID3B, ARID4A, ARL1, ARL8A, ARL8B, ARMC1, ARMC5, ARMCX3, ARSB, ASAH1, ASCC3, ASPHD1, ATAD1, ATG4A, ATG4B, ATG9A, ATL3, ATP1B1, ATP2B2, ATP2B4, ATP6V0A2, ATP6V0C, ATP6V0D1, ATP6V1H, ATPAF2, ATRN, AUH, B3GALT5, B3GALT6, B4GALT5, BAK1, BBC3, BCL2, BCL2L13, BET1, BET1L, BLVRB, BMAL1, BNIP3, BOLA3, BPGM, BPHL, BPNT2, BRAF, BRMS1L, BYSL, C18orf32, C1QBP, C4BPA, C7orf25, C9orf72, CAAP1, CACNA2D2, CAMK4, CANX, CCDC127, CCDC47, CCDC51, CCDC90B, CCPG1, CCZ1, CD46, CDC123, CDC16, CDC42BPB, CDCP1, CDH1, CDH3, CDIP1, CEBPZ, CECR2, CELF3, CELF4, CHCHD3, CHCHD6, CHIC2, CHID1, CHN1, CHPF, CHUK, CISD1, CISD2, CKAP4, CLCN3, CLDND1, CLK4, CLN5, CLPP, CLPX, CLSTN1, CNNM3, CNPY2, CNPY3, COA3, COA7, COG2, COG3, COG4, COMT, COQ9, CORO2B, COX11, COX14, COX17, COX6C, COX7A2L, CPNE2, CPT2, CRNKL1, CRYZ, CS, CSGALNACT2, CSK, CSNK1G1, CSNK1G3, CSTF1, CTBP1, CTBS, CTSD, CUL4A, CUL5, CYB5B, CYB5R4, CYP7B1, DAAM1, DAXX, DBT, DCAF8, DCP2, DDHD2, DDR1, DDX24, DDX27, DDX39B, DDX3Y, DFFB, DGKE, DHODH, DHRS7B, DHX15, DHX34, DHX37, DHX40, DIPK2A, DIS3, DLAT, DLD, DLST, DNAJA2, DNAJA3, DNAJB11, DNAJB14, DNAJB5, DNAJC11, DNAJC19, DNAJC2, DNAJC5, DNASE2, DRG2, DTD2, DUS2, EAPP, EARS2, ECH1, ECHDC1, ECHS1, ECSIT, EDC3, EFCAB14, ELAPOR2, ELP1, EMC1, EMC10, EMC2, EMC3, EMC4, EMC7, EMC8, ENOX2, ENPP4, EOLA2, EPHA2, EPM2AIP1, ERGIC2, ERGIC3, ERI1, ERLEC1, ERP44, ESRP1, ETFA, ETFB, EXOSC2, EXOSC3, F11R, FAF2, FAHD1, FAM120B, FAM120C, FAM162A, FAM20B, FAM3C, FARS2, FASTKD2, FBXL20, FBXL4, FBXO38, FBXW11, FECH, FEM1B, FGD3, FHIP1B, FHIT, FMC1, FN3KRP, FOXK1, FREM2, FTSJ3, FUBP3, FXN, FYN, FZD6, GALNS, GALNT1, GAN, GAR1, GCSH, GDE1, GET3, GET4, GFM1, GHITM, GLA, GLCE, GLRX2, GLUD1, GM2A, GNE, GNPAT, GNPNAT1, GNS, GOLGA7, GOLIM4, GOLM1, GOLM2, GOLPH3L, GOLT1B, GON4L, GOSR1, GOT2, GPD2, GPHRA, GPR107, GPX1, GPX3, GRHPR, GRM4, GRPEL1, GRPEL2, GSTT2, GTF2H1, GTF2H3, GTPBP4, GXYLT1, HABP2, HACD3, HADHB, HCCS, HDDC2, HDHD3, HDHD5, HEATR1, HINT2, HINT3, HMGCR, HNRNPF, HNRNPH2, HNRNPLL, HNRNPUL1, HPDL, HS2ST1, HSD17B10, HSDL2, HSF1, HSPA13, HSPA14, HSPA9, HSPD1, HSPE1, IARS2, IDH3A, IDH3B, IDH3G, IFNAR1, IFNGR1, IGF2BP3, IGF2R, IGSF8, IKBIP, IL17RB, ILK, IMMT, INPP5A, INPP5K, INTS2, IPO8, IREB2, ISCA2, ISLR2, ISY1, ITM2B, ITPA, JAK1, JMJD6, KCNA3, KCNAB2, KCND2, KCTD18, KDM4A, KDM4B, KEAP1, KGD4, KIFAP3, KIFBP, KLHL36, KPNA1, KPNA6, L2HGDH, LACTB, LAMP1, LAMTOR1, LAMTOR3, LAP3, LAPTM4A, LAPTM4B, LCLAT1, LCMT2, LEMD2, LETM1, LGMN, LIG3, LIMS1, LIPA, LMAN1, LMAN2, LMAN2L, LMBRD1, LNPEP, LONP1, LONRF2, LRRC8A, LSG1, LTN1, LYPLAL1, LYRM2, LYRM4, LYRM7, M6PR, MAP1LC3A, MAP1LC3B2, MAP3K5, MAPK14, MAPK9, MARVELD2, MBD1, MCAT, MCC, MCCC1, MCCC2, MCU, MCUB, MCUR1, MDH2, MED1, MED20, MED23, MEST, METTL13, METTL16, MFN1, MFN2, MICOS10, MICOS13, MIEF1, MIGA2, MIMS2, MIOS, MLEC, MLH1, MLYCD, MMAA, MOCS3, MPC2, MRM3, MRPL46, MRPL53, MRRF, MRS2, MSI2, MTA3, MTCH1, MTCH2, MTERF4, MTFR1L, MTHFS, MTMR14, MTRF1L, MTRFR, MTX1, MTX2, MYO1E, NAA16, NAA35, NADK2, NARS2, NBR1, NCBP2AS2, NDFIP1, NDFIP2, NDUFAB1, NDUFAF1, NDUFAF5, NDUFAF6, NDUFAF8, NEK9, NELFCD, NEMP1, NFASC, NFS1, NFU1, NIFK, NIPSNAP1, NIPSNAP2, NKRF, NLN, NLRX1, NMD3, NMNAT1, NMNAT3, NMRAL1, NMRK1, NOC3L, NOL10, NOM1, NOP9, NOTCH1, NPTN, NRDE2, NSG1, NSUN2, NSUN5, NT5C3A, NT5DC3, NTMT1, NTPCR, NUBP1, NUCB1, NUDT16L1, NUDT19, NVL, OAT, ODR4, OGDH, OGN, OPA1, OSBPL2, OSBPL3, OTUD3, OXNAD1, OXSM, OXSR1, PAAF1, PAK6, PAPOLG, PARN, PARP2, PARS2, PATL1, PC, PCDHGB5, PCYOX1, PCYT1A, PDCD11, PDCD6, PDE12, PDF, PDHA1, PDHB, PDHX, PDP1, PDS5A, PDXDC1, PDZD8, PEF1, PEG3, PES1, PEX11B, PGAM5, PGRMC2, PHB1, PHB2, PI4K2A, PI4K2B, PIGG, PIGW, PIP4K2B, PIP4K2C, PIP4P1, PIP4P2, PITRM1, PLA2G15, PLD3, PLIN2, PLOD2, PMPCA, PMS2, PMVK, PNPLA8, PODXL, POFUT2, POGLUT2, POLDIP2, POLR1C, POLR2H, PPAN, PPIE, PPIF, PPIH, PPP2R1B, PPP2R2A, PPP2R5A, PPT1, PRCP, PRDX3, PRDX5, PRKAB1, PRKRA, PRP4K, PRPF31, PRPF38A, PRPF39, PRPF4, PRPF6, PSAP, PSMC3, PSMC6, PTGES2, PTGES3, PTPMT1, PTPRJ, PTPRK, PTPRS, PTRH2, PUS1, PVR, QNG1, QSOX2, RAB14, RAB1A, RAB33B, RAB35, RAB39B, RAB5C, RAB7A, RABGAP1, RABL3, RAD17, RAD50, RAP1B, RAP2B, RARS1, RARS2, RASGRP1, RB1CC1, RBM28, RCN1, RCN2, RDH10, RDH14, REXO4, RHOG, RHOT1, RHOU, RIDA, RIMOC1, RIOK3, RIPK4, RMC1, RMDN3, RMP64, RNF11, RNF13, RNF130, RNF149, RNF20, RNF40, RNF7, RNGTT, RPIA, RPS6KA3, RRAGA, RRAGC, RRAS2, RRP1, RTCA, RTN4IP1, RUBCN, RUFY2, RXRB, SACM1L, SAMM50, SARS2, SCARB2, SCCPDH, SCO1, SCP2, SDAD1, SDF2, SDF4, SDHA, SDHB, SDHC, SEC24B, SEC63, SEL1L3, SELENOO, SEMA4C, SENP6, SERINC1, SERINC3, SERPINC1, SERPINH1, SERPINI1, SESN2, SETMAR, SFXN4, SGPL1, SHCBP1, SIGMAR1, SIRT1, SKIC8, SLC12A6, SLC25A20, SLC25A22, SLC25A33, SLC25A4, SLC25A44, SLC25A46, SLC25A5, SLC27A2, SLC30A1, SLC30A7, SLC30A9, SLC31A1, SLC35A2, SLC35A4, SLC35E1, SLC38A12, SLC39A10, SLC39A14, SLC39A3, SLC39A6, SLC3A2, SLC46A3, SLC49A4, SLC4A2, SLC7A5, SLC9A1, SLIT2, SMAD5, SMCHD1, SMCR8, SMPD1, SNAP47, SNRPB, SNRPN, SNX13, SNX14, SNX15, SNX27, SNX3, SOD2, SPATA2L, SPG7, SPINT1, SPINT2, SPPL2A, SPRYD4, SPTLC1, SQSTM1, SRP19, SRP54, SRP68, SRP72, SRPRB, SRR, SRXN1, SSBP1, SSR1, SSR4, ST3GAL4, ST3GAL5, ST7, STAMBP, STARD3, STEAP3, STK17B, STOML2, STX6, SUCLA2, SUCLG1, SUCO, SUPV3L1, SURF1, SURF4, SYN1, SYN2, SYNJ2BP, SYPL1, SYT1, SYT11, SYT2, TAOK2, TAPT1, TATDN1, TAX1BP1, TBC1D15, TCEANC2, TDP1, TENT2, TENT4B, TERF2, TEX264, TFAM, TFB2M, TFCP2, TFDP2, TFRC, TGFBR1, TGOLN2, TGS1, THG1L, THNSL1, THOC1, THOC3, THOC7, THSD7B, TICAM2, TIGD1, TIMM21, TIMM22, TIMM29, TIMM44, TIMM50, TIMP3, TM7SF3, TM9SF2, TM9SF3, TM9SF4, TMCO1, TMED10, TMED2, TMED5, TMED9, TMEM165, TMEM186, TMEM192, TMEM248, TMEM59, TMEM68, TMEM70, TMEM87A, TMEM87B, TMEM9B, TMF1, TMPO, TMTC3, TOLLIP, TOMM20, TOMM22, TOMM40, TOMM5, TOMM7, TOPBP1, TOR1B, TP53INP1, TPRG1L, TRAP1, TRAPPC11, TRAPPC8, TRIM27, TRIM4, TRIT1, TRMT10C, TRMT11, TRMT5, TRMU, TRUB1, TSC1, TSPAN14, TSPAN3, TTLL12, TUFM, TXN2, TXNL4B, TYSND1, TYW1, UFSP2, UGCG, UGDH, UHRF2, UMPS, USP20, USP4, UTP11, UTP20, UTP6, VAC14, VAMP2, VANGL2, VAV2, VDAC1, VDAC2, VDAC3, VHL, VIPAS39, VPS33B, VPS4B, VTN, VWA8, WARS2, WASHC5, WDR1, WDR41, WDR43, WDR73, XAB2, XPNPEP3, YARS1, YARS2, YES1, YIPF4, YME1L1, YTHDC2, ZC3H11A, ZCCHC7, ZDHHC13, ZDHHC20, ZDHHC21, ZDHHC6, ZFYVE1, ZGPAT, ZMAT3, ZMPSTE24, ZNF121, ZNF451, ZNHIT6

Column: 42003_2026_10674_MOESM3_ESM.xlsx-Figure_3D_cluster_genes-Unnamed_1
Genes (296): AAR2, AASDHPPT, ABLIM2, ACBD3, ACP1, ACYP1, ADI1, AFAP1, AIFM1, AIMP1, AK1, AK2, AKAP1, AKAP8L, AKR1B1, ALG10B, ALKBH2, AMZ2, ANP32B, APIP, APOO, ARMC10, BCCIP, BKGD, BLMH, BNIP1, BPNT1, CBR1, CCDC117, CD2BP2, CDC37L1, CHCHD4, CHD2, CHORDC1, CMAS, CMPK1, CMSS1, COA6, COBLL1, COX19, CPPED1, CREBZF, CYCS, DBR1, DCP1A, DCPH1, DCTD, DCUN1D1, DDT, DDX1, DDX31, DDX41, DDX46, DDX49, DGUOK, DNAJB4, DNM1L, DPYSL3, DUS3L, EDC4, EIF2S1, ENOPH1, ERI3, ERICH1, ESD, ESS2, EXOSC10, EXOSC4, EXOSC7, EXOSC8, EXOSC9, FAM221A, FAM76B, FLYWCH2, FYTTD1, GCA, GLOD4, GMFB, GNPDA1, GNPDA2, GOLGA5, GON7, GPALPP1, GPATCH11, GPS2, GSR, GTF2B, HARS1, HAT1, HDGF, HEATR3, HEBP2, HEMK2, HINT1, HSPA12A, HSPA4, HSPBAP1, HSPH1, HTATSF1, IAH1, IMPACT, INPP1, ISCU, KHSRP, KIAA1586, KRT15, LACTB2, LAMB1, LAMP2, LARP7, LENG8, LGALS7, LRPAP1, LRRC47, LRRC59, MAP2K3, MAT2B, MBNL2, MECP2, MIX23, MORC3, MRE11, MRTO4, MTA2, MYBBP1A, NAA20, NAA25, NAA38, NAA50, NACC1, NAE1, NAMPT, NANS, NCBP2, NCBP3, NELFB, NFKBIL1, NIF3L1, NOP16, NPLOC4, NUDC, NUDCD1, NUDT5, NUDT9, NUTF2, OCRL, OGFOD1, OTUB1, PACSIN1, PARD6B, PARK7, PARL, PAXBP1, PCMT1, PDCD7, PDE1C, PDXP, PGAM1, PGK1, PGM3, PHPT1, PIKFYVE, PITHD1, PITPNB, PLEKHA1, PLEKHA3, PMM2, PNP, POLDIP3, POLE4, POLH, POLR3D, PPFIA3, PPID, PPIL3, PPIL4, PPM1F, PPME1, PRCC, PRDX4, PRPF3, PRPF38B, PSMA2, PSMA5, PSMA6, PSMA7, PSMB1, PSMD10, PSMD5, PSPC1, PSTPIP2, PTER, PTGR2, PTPN11, PTS, PUS3, RBBP9, RBL2, RECQL, REXO2, RNH1, RNMT, RO60, RPA1, RPA2, RPA3, RPRD1B, RRM2B, RRN3, RSL1D1, RSU1, RTCB, RUFY1, RUNDC3A, SACK1G, SAE1, SART3, SCLY, SCPEP1, SEC23IP, SEPSECS, SETD1A, SEZ6L, SF3A2, SF3A3, SGTA, SHB, SHE, SLX9, SMN1, SMNDC1, SNRNP27, SNX12, SREK1, SRSF11, SSB, SSU72, ST13, STARD10, STX12, SUGT1, TATDN2, TCEA3, TDP2, TERF2IP, TFIP11, THOP1, TIAL1, TIGAR, TIPRL, TK2, TLK1, TMEM184C, TOMM70, TP53, TP53I3, TRMT6, TSEN34, TSPYL4, TTC33, TTC39A, TXNL1, TXNRD1, TYW5, U2AF2, UBA3, UBFD1, UBLCP1, UBR1, UFD1, UFM1, UQCC2, UQCC6, USP14, USP15, USP39, USP7, UTP14A, UTP25, VTI1B, WARS1, WDFY1, WDR45B, WRNIP1, XPO7, XPOT, XRCC5, XRCC6, YRDC, YTHDF1, ZC3H8, ZCCHC10, ZCCHC8, ZFTRAF1, ZNF622, ZPR1

Column: 42003_2026_10674_MOESM3_ESM.xlsx-Figure_3D_cluster_genes-Unnamed_2
Genes (408): AARS2, AARSD1, ABHD11, ABL1, ACADVL, ACP2, ADIRF, AFG2A, AGPAT1, AHCYL1, AKAP11, AKR1A1, AKR7A2, AKT2, ANAPC7, ANKRD28, ANKZF1, ANO5, ANO8, AP1G2, AP2A1, AP2M1, AP2S1, AP3B2, APEH, ARF6, ARFGEF1, ARHGAP12, ARHGAP4, ARHGEF1, ARHGEF2, ARMH3, ASRGL1, ATAD3B, ATIC, ATM, ATP13A1, ATR, ATXN2, AVIL, BDH1, BEND3, BICD1, BIRC6, BRCA1, BROX, BRSK2, CAD, CAPN7, CARHSP1, CARNMT1, CAT, CBS, CCDC25, CCDC88A, CCER2, CD151, CDC42BPG, CDC45, CDK5, CDK5RAP3, CDK9, CENPS, CENPX, CEP131, CFL2, CGN, CHD1L, CHTF18, COCH, CORO7, CROCC, CRTAP, CTIF, CTPS1, CTSF, CTU2, CYB5R1, DCAF16, DENND1B, DENND4C, DENND6A, DERA, DGCR8, DHCR24, DHCR7, DHFR, DHRS4, DHX38, DIS3L2, DMAC1, DMAC2, DMXL2, DNAJB12, DNM1, DNM3, DNPEP, DOCK7, DPM1, DPM3, DPP7, DUSP12, DVL2, DYNC1H1, ECI1, ECPAS, EEF1A1, EEFSEC, EFS, ELOVL5, ENO2, ERG28, ERMP1, ETHE1, EXOC2, EXOC3, EXOC6, EXOC6B, EXOC8, F8A1, FAHD2A, FANCB, FANCD2, FANCI, FANCL, FASN, FASTKD4, FBXO22, FDXR, FIBP, FLII, FLNA, FOCAD, FRYL, FTSJ1, G6PD, GATD1, GCDH, GCN1, GDI1, GFUS, GLG1, GLS, GMEB1, GMPPA, GMPPB, GNL3L, GOSR2, GOT1, GSK3B, HACE1, HACL2, HAUS4, HAUS5, HBS1L, HDAC6, HDHD2, HECTD4, HELLS, HERC1, HERC2, HGH1, HOOK3, HSD17B4, HSD17B7, HTT, HYOU1, ILKAP, INF2, INPP5F, INTS6, IPO4, IPO9, IQGAP3, IRF3, ISYNA1, ITCH, ITPR3, KATNAL1, KATNB1, KCNH6, KDM8, KIF1A, KIF1B, KIF23, KNTC1, KPTN, KYAT1, LIG1, LLGL1, LLGL2, LMF2, LRRC40, LRSAM1, LSS, MAGED1, MAP3K4, MAPK8IP3, MAPRE2, MBD4, MCEE, MED30, METTL3, MICAL1, MMAB, MMS19, MMS22L, MOB2, MPDU1, MPDZ, MPV17L2, MRI1, MSH3, MSH6, MTCL2, MTMR6, MTMR9, MUC1, MVD, MYH11, MYO1D, MYO5A, MYO9B, NAA40, NAV1, NCAPD3, NCAPG2, NCAPH2, NDUFAF3, NDUFB7, NDUFS7, NEDD1, NRDC, NTAN1, NUF2, OARD1, OAS3, OGA, OPHN1, ORC1, OSBPL8, P3H1, PACS1, PALS1, PANK4, PARD3, PAXX, PCK2, PCMTD2, PCYT2, PDLIM7, PDP2, PEX1, PEX6, PFKL, PKMYT1, PLCG1, PLXNA1, PLXNB2, PNKP, POLA1, POLA2, POLD1, POLD3, PPCS, PPIL2, PPOX, PPP4R1, PPP6R1, PRAF2, PRIM1, PRIM2, PRKAR1A, PRPSAP1, PRR36, PRUNE2, PSAT1, PTDSS2, PTPN23, PUS7, PXK, PXMP2, PXMP4, PYCR1, PYCR3, QTRT1, RAB3A, RAB3B, RAB3D, RABAC1, RASA4, RBCK1, RBFA, RCCD1, REC8, RHOT2, RIC8A, RIPK1, RNASEH2C, RNF123, RPAIN, RTL8C, SCAPER, SCYL1, SDR39U1, SEPTIN5, SESTD1, SFXN2, SH3GLB1, SHMT1, SKIC2, SKIC3, SLC16A7, SLC25A10, SLC27A3, SLC38A5, SLIT1, SMC2, SMC4, SMG6, SMYD2, SMYD3, SNF8, SPC24, SRBD1, STAT1, STAT2, STIM1, STK38, STK4, STX5, STXBP1, STXBP2, SUMF2, SUN2, SUV39H1, SVIL, SYNGR2, TARS2, TBC1D10B, TBC1D22B, TBCD, TCF25, TELO2, TGFBRAP1, THADA, THYN1, TIMELESS, TKFC, TLCD3A, TMOD2, TNPO2, TOMM34, TONSL, TOR1A, TRIM11, TRIM25, TRIM33, TRIOBP, TRMT1, TRNT1, TSPAN6, TSR1, TTI1, TUBE1, TWF2, UBXN6, UCKL1, UFL1, ULK3, UNC45A, USP13, USP47, USP9X, VARS1, VARS2, VPS11, VPS13C, VPS16, VPS18, VPS25, VPS33A, VPS39, VPS41, VPS51, VPS8, VRK2, VWA5B2, WDR13, WDR35, WDR37, WDR62, WEE1, WRAP73, WRN, XPA, XPNPEP1, XRN1, ZBED1, ZC3H7A, ZC3H7B, ZFYVE19, ZNF512B, ZRANB2, ZSWIM8, ZW10, ZWILCH, ZWINT

Column: 42003_2026_10674_MOESM3_ESM.xlsx-Figure_3D_cluster_genes-Unnamed_3
Genes (491): AAMP, ACAT2, ACLY, ACSL3, ACSL4, ACTB, ACTN4, ACTR1A, ADD1, ADD2, ADD3, ADO, AFDN, AGTPBP1, AHDC1, AIF1L, AKAP13, ALDH16A1, ALG3, AP1B1, AP2B1, APBA2, ARFGAP2, ARGLU1, ARHGAP18, ARHGAP32, ARHGEF12, ARID1B, ARL6IP4, ARPC5, ATAD2, ATAD2B, ATF7IP, ATOH1, ATP6V1D, ATXN10, AURKB, BACC1, BAZ1A, BAZ1B, BAZ2A, BPTF, BRD2, BRPF3, C11orf98, C19orf53, C1orf50, C5orf22, C8orf33, CADM4, CAMSAP1, CAMSAP3, CAPRIN1, CARMIL2, CASP8AP2, CBFA2T3, CBR4, CBX2, CBX5, CC2D1A, CC2D1B, CCDC124, CCDC50, CCNT2, CDC42, CDCA7L, CDKN2AIP, CENPC, CENPK, CENPL, CENPN, CENPT, CENPU, CENPV, CEP170, CEP290, CEP43, CETN2, CETN3, CHAF1A, CHCHD5, CHGB, CHMP4A, CIC, CIT, CKB, CKM, CLIC4, CLIP1, CLPB, CLSPN, CLUH, CNDP2, CNOT12, COL8A1, COPS7A, CORO2A, CPSF1, CREBBP, CRYBG3, CTDSPL2, CTNNA1, CTNNA2, CTNNB1, CTTN, CYRIB, CZIB, DACH1, DAG1, DBN1, DBNL, DCTN1, DCTN2, DCTN3, DCTN6, DDB2, DDRGK1, DDX19A, DDX19B, DENND1A, DHX57, DHX9, DIP2A, DLG1, DNAH5, DNMT1, DNPH1, DOP1A, DPP3, DPYSL2, DSC2, DYNC1I2, DYNC1LI1, DYNC2I2, EBF1, ECD, EDF1, EEA1, EEF1A2, EEF1D, EFHD2, EHMT2, EIF2A, ELP4, EML1, ENO3, ENSA, EPN2, EPS15, EPS15L1, ERC1, ERCC5, ESPN, EVL, EWSR1, EYA3, FABP5, FAF1, FAM107B, FAM184B, FAM32A, FAR1, FCHSD2, FDPS, FKBP3, FLNB, FSCN1, FSD1, G3BP1, G3BP2, GAMT, GATAD2A, GDI2, GFI1, GIGYF1, GINS1, GLYR1, GNG5, GPRIN1, GRIPAP1, GSTO1, GTF2A2, H1-0, H1-10, H1-2, H1-4, H1-5, H2AX, H2BC18, H2BC26, H3-3A, H3C14, H4C1, HAGH, HCFC2, HDAC5, HDDC3, HGS, HIP1R, HMGA1, HMGB3, HMGN1, HMGN2, HMGN5, HMGXB4, HOMER1, HOMER2, HUWE1, IDE, IGFBP5, IGFBPL1, INA, ING3, ING4, INPPL1, INTS3, IPO5, IQGAP1, ISL1, JAG2, JPT2, JUND, KANSL3, KAT7, KHK, KIF5A, KIF5B, KLC2, KLF16, KLHDC4, KMT2A, KMT2B, KMT2D, KTN1, LBR, LEMD3, LIMA1, LIN7C, LMO7, LRBA, LRRFIP1, LRRFIP2, LUC7L, MACF1, MAN2A2, MAP1A, MAP1B, MAP4, MAPT, MARCKS, MARCKSL1, MAT2A, MAZ, MCM4, MCRIP1, MEN1, METTL14, MEX3C, MKI67, MLLT3, MOB1B, MORF4L1, MORF4L2, MOV10, MRTFB, MSL2, MTA1, MTHFD1, MYH14, MYH9, MYL12B, MYO18A, MYT1, NCOA2, NCOA5, NDUFA13, NDUFA3, NDUFC1, NDUFS5, NEFL, NEFM, NHERF1, NOP53, NOP56, NOVA1, NOVA2, NRIP2, NSD1, NSD2, ORC2, ORC6, OSBPL1A, PAIP1, PAX6, PBX1, PCBP4, PCF11, PCLAF, PCM1, PCNA, PCNP, PFAS, PFN1, PGD, PHF14, PHGDH, PHLDB1, PIH1D1, PIK3R2, PINX1, PIR, PKP3, PKP4, PLCB3, PLEKHA6, PLPBP, PLPP6, PMF1, POLR2A, POLR2G, POTEI, POU2F1, PPP1CA, PPP1R12C, PPP1R21, PPP1R7, PPP3CA, PPP3CB, PRKACA, PRR12, PRRC2B, PRRC2C, PSMD9, PSME1, PSME3IP1, PTGR1, PTK7, PTMA, PUM1, PWWP2A, PWWP2B, PWWP3A, RABEP1, RABGAP1L, RABGGTB, RAD51AP1, RAI1, RANGAP1, RAP1GDS1, RBM10, RBM34, RCOR2, RELCH, RHOA, RIF1, RNASEH2A, RNASEH2B, RNF126, RNF168, RNF31, ROCK2, RPL37A, RPS27, RPS27A, RRBP1, RRM2, SATB2, SCD, SCFD1, SCG3, SCRIB, SEPTIN3, SEPTIN7, SEPTIN9, SETDB1, SH3BGRL, SH3GLB2, SHD, SLBP, SLC26A6, SLC29A1, SMAD4, SMARCA5, SMIM12, SNAP91, SND1, SNTB2, SNW1, SNX5, SP1, SPIN1, SPTAN1, SPTBN1, SPTBN2, SPTBN4, SRA1, SREBF1, SRGAP2, SRSF6, SS18, STAG1, STAU2, STMN1, STRN, STRN4, SUZ12, SYNE1, SYNE2, SYNRG, TADA3, TAF10, TAF15, TAF7, TAF9B, TALDO1, TARBP1, TARBP2, TBC1D17, TBC1D22A, TBC1D5, TCF3, TECPR1, TGFBI, TIMM8B, TJP1, TJP2, TLE1, TLN1, TLN2, TMA7, TMOD3, TNIK, TOM1L1, TPM1, TPP2, TRAFD1, TRIM24, TRIM28, TRIP10, TRIQK, TRIR, TSC22D1, TTC17, TTC7A, TUBB4B, TXLNA, TXNL4A, UBA1, UBAP2, UBAP2L, UBE2G1, UBE2R2, UBE2T, UBE4B, UBL7, UBQLN2, UBXN4, UFC1, UHRF1, USP1, USP10, UXT, VASP, VAT1, VIRMA, VPS26B, VPS36, WDR25, WIZ, WTAP, XRCC4, YBX1, YEATS4, YTHDF2, ZBTB17, ZC2HC1A, ZC3H13, ZMAT2, ZMYM3, ZMYM4, ZNF22, ZNF281, ZNF292, ZNF318, ZNF362, ZNF580, ZNF593, ZNF638, ZNF644, ZNF706, ZNF93

Column: 42003_2026_10674_MOESM3_ESM.xlsx-Supplemental_4A-Differentially_expressed_genes_after_4_days_PRMT5i_vs_DMSO_by_DESeq_filtered_to_adjusted_p_value_0_1_and_a_log2_fold_change_2
Genes (401): ABCC2, ABLIM1, ACAP1, ACSL4, ACSM3, ACSS3, ACTA2, ADAM29, ADGRF5, ADGRG6, ADPRH, AK8, AKR1E2, ALOX12B, ANGPT4, ANGPTL5, ANO4, ANTXR2, ANXA11, APCDD1, APOBEC4, ARAP3, ARHGAP30, ARHGAP36, ARHGAP42, ARHGEF5, ARID3C, ARL6IP1, ARPIN, ATP5MGL, ATXN1, AURKC, AXL, BCL2L10, BCL3, BCL6, BDKRB2, BHLHE23, BICDL2, BIVM-ERCC5, BLACAT1, BTC, C14orf180, C16orf96, C19orf67, C1QTNF7, C1orf167, C2, C21orf140, C4B, C4B_2, C6orf132, C9orf152, CACNB4, CACNG2, CAGE1, CALCB, CARTPT, CASP10, CATSPERD, CATSPERZ, CCDC13, CCDC141, CCDC166, CCL25, CCNB2, CCND2, CCNP, CD226, CD36, CD7, CDCA3, CDH10, CDH20, CFAP58, CFAP69, CGB7, CHRND, CIMAP1B, CLCA2, CLEC2D, CMTM2, COL11A1, COL17A1, COL4A5, COL6A3, CPM, CRACD, CRHR1, CRIP3, CSF3R, CTAG1A, CTNNA3, CTRB2, CTSO, CUL9, CYGB, CYP1B1, CYP21A2, CYP27A1, CYP2C18, CYP4F3, CYSLTR2, DDX60, DENND2C, DENND2D, DEPTOR, DGCR6, DIO3, DLG2, DLGAP5, DLK1, DMGDH, DMRTA2, DNAH6, DNAI4, DNAJC16, DNAJC22, DOCK6, DUOX2, DUX4, EBF2, EDN3, EGR1, EGR4, ELF3, ENDOG, EPHA2, EPS8L2, ERVH48-1, F7, FAM90A1, FAS, FGFRL1, FLVCR2, FMC1-LUC7L2, FOSL1, FOXA1, FOXB1, FPGT-TNNI3K, FRK, FRRS1L, FSTL5, FTCD, FUT3, FUT5, GABRQ, GAL3ST2, GDF5, GNLY, GPR142, GPR61, GREB1, GRHL3, GRIA2, GRM6, GYG1, H1-2, H2AC16, H2AC20, H2AC4, H2BC13, H2BC4, H3C12, H3C3, H4C5, HAL, HDC, HHATL, HHIP, HHIPL1, HLA-F, HMCN1, HMCN2, HOGA1, HOXA10, HRC, HTRA4, IER3, IFI6, IFIH1, IGFL2, IL34, INHBE, INPP5D, IPCEF1, ISG20, ITGA1, ITGAM, KASH5, KCNA7, KCNIP1, KCNK18, KCNK4, KCNMB1, KCNMB4, KCNN1, KIF12, KIF20A, KIF4A, KLF2, KLHL40, KRT31, KRTAP10-11, KRTAP10-2, KRTAP10-3, KRTAP10-4, KRTAP10-6, KRTAP10-7, KRTAP12-1, LAMA1, LAMC3, LCAT, LCN15, LDLRAD2, LEFTY1, LIF, LPCAT2, LRP1, LRP2BP, LRRN1, LRRN3, LY6D, LY6G5C, MAN2B1, MBD3L2B, MEIS3, MFAP4, MGAM, MGAM2, MINK1, MPP3, MROH7, MUCL3, MYBPHL, NEB, NECTIN4, NEIL3, NEK2, NEO1, NEU4, NHERF4, NMUR1, NOS3, NOTCH2, NOTO, NPC2, NPHP1, NR5A1, NSG2, OLAH, OPLAH, OR2H2, OR9A4, OSMR, OXT, P2RX1, P2RX3, P3R3URF-PIK3R3, PADI3, PARP14, PAX2, PBK, PCDH10, PDE1B, PDE8B, PDYN, PEDS1-UBE2V1, PFKFB3, PGA3, PIK3R6, PKDCC, PLA2G4F, PLB1, PLCG1, PLEKHG6, PLK2, PLPPR4, PNMA2, PNPLA1, POU2F3, PRAMEF12, PRAMEF2, PRDM7, PRICKLE1, PRKAG3, PRMT8, PROSER2, PRPF3, PRSS56, PTPRH, PXDN, PXT1, RAMP1, RCVRN, RDH16, RERGL, RFPL4A, RGR, RGS22, RGS8, RUBCNL, RXFP4, SBSN, SCD, SCN11A, SCN4B, SCN9A, SEMA5B, SERPINB5, SERPINE1, SERPINF2, SFMBT2, SH2D6, SH3RF2, SH3TC1, SHISA4, SLAMF8, SLC10A5, SLC15A1, SLC22A14, SLC25A47, SLC35G5, SLC35G6, SLC4A9, SLC52A1, SLC5A9, SLC6A5, SLC7A11, SLC7A4, SLURP1, SMIM1, SMIM38, SNTB1, SNX20, SPA17, SPACDR, SPATA18, SPEF2, SPOCK3, SPPL2C, SRGAP3, SRY, SSTR5, ST8SIA4, SULF2, TACR1, TAGAP, TAS2R42, TBC1D3I, TBX1, TBX15, TBX2, TCP11, TEKT3, TENT2, TF, TGFB1I1, TGM5, TLCD1, TMEM123, TMEM130, TMEM265, TMEM47, TNFRSF10B, TNFRSF10C, TNFRSF1A, TP53I11, TPH1, TRAF3IP3, TREML1, TRH, TRIB2, TRIM22, TRIM43, TRIM43B, TRIM48, TRIM49, TRIM49B, TRIM49C, TRIM49D1, TRIM51, TRPV6, TSPAN12, TSPAN32, TTBK1, TTC6, TYMP, VCAN, VIP, VSIG1, VSTM2L, VWCE, WNK4, WNT9A, XG, ZIC3, ZNF30, ZNF502, ZNF667, ZNF792

Column: 42003_2026_10674_MOESM3_ESM.xlsx-Supplemental_4A-Unnamed_9
Genes (190): ABCA12, ABI3BP, ABTB2, ACAP1, ACKR2, ADAP1, AIFM3, ALLC, ARHGAP30, ARPIN-AP3S2, ASIC1, BIVM-ERCC5, BLACAT1, BMP4, BTBD19, BTN3A1, C2, C6orf52, C8orf48, CACNA1I, CASS4, CATSPERB, CATSPERZ, CCL28, CD226, CD44, CD74, CELF6, CELSR1, CFAP52, CFB, CHRM3, CHRNA6, CHRND, CIDEB, COL17A1, CPO, CRYL1, CSF1, CSPG4, CXCL12, CYTIP, DEPTOR, DNAAF19, DNAI1, DOCK6, DRC5, DUSP15, EDA2R, EGR1, EGR4, ENKUR, EPHA2, FAM194C, FCGBP, FKBP1B, FTCD, FUT3, FUT5, GAL3ST2, GALR1, GAP43, GARIN2, GDF15, GJA4, GP6, GPR12, GPR83, GRM7, GYG1, GZMM, HAPLN1, HEMGN, HLA-DMB, HSD17B13, HSD17B14, HSFX4, IFITM10, IL16, IL17REL, INPP5D, KANK3, KCNA1, KCNK4, KCNN3, KCNT1, KIAA1614, KLRD1, KRT15, LAMC3, LCK, LGALS7B, LMOD1, LOC107983987, LPO, LRRC26, LRRC4B, MAPK15, MARCHF10, MATN1, MEF2C, MEFV, MEI1, MUSTN1, MYO1H, MYO7B, MYRFL, NAALADL2, NAT16, NCKAP5, NEU4, NOX5, NPIPB15, NPTX1, NXPH1, OR2H2, OR4D1, OTOP2, PACRG, PCDH8, PDE10A, PDE3A, PDE4A, PDZRN4, PERM1, PGA5, PKD1L1, PLA2G4E, PLPP2, PRDM6, PRKAG3, PRSS56, PTAFR, PTGS1, PTPRH, PTPRQ, RAET1E, RANBP3L, RBFOX3, RBPMS2, RDH16, RGS8, RLN3, RTL9, SAMD4A, SCT, SDR9C7, SERPINC1, SH2D7, SHISA4, SIDT1, SLC16A12, SLC26A4, SLC4A5, SLC52A1, SLC6A18, SLC6A19, SLCO2A1, SMAD6, SNCAIP, SULF2, SYCP2, SYNGR4, TAGAP, TBC1D3I, TBX1, TBX18, TENM4, TGFB1I1, TINCR, TLR4, TMEM132D, TNFRSF14, TNNT2, TP63, TPD52L1, TPH1, TRIM21, TRIM22, TRPM8, TSPAN32, TSPOAP1, UROC1, VGLL3, VWA3A, WDFY4, WNT9A, ZKSCAN7, ZMYND12, ZNF454

Column: 42003_2026_10674_MOESM3_ESM.xlsx-Supplemental_4A-Unnamed_18
Genes (298): ABCA2, ABCA7, ACADVL, ACKR1, ACP2, ADAM11, ADAMTS10, ADAMTS12, ADAMTS18, ADCY2, ADCY7, ADGRD2, ADHFE1, ADPRHL1, AGBL2, AGRN, ALPK3, ANGPTL2, ANKHD1-EIF4EBP3, ANKMY2, ANKRD33, APOA1, ARHGAP33, ARMH1, ARSA, ARSF, ASIC1, ATM, ATP6V1B1, BASP1, BCL2L12, BGN, BHLHE23, BICDL2, BST1, BTN3A2, C10orf71, C11orf42, C1QTNF6, C1orf162, C20orf204, C4B_2, C6orf132, CAMK1, CAPN9, CATSPERQ, CCDC154, CCDC188, CCDC7, CCDC81, CCND2, CCNI2, CD164L2, CD44, CD7, CDHR5, CDK5RAP1, CES4A, CGA, CHIT1, CIDEB, CLEC11A, CNBD2, CNTNAP3, CNTNAP3B, COL1A2, COL2A1, COL5A2, COL7A1, CPNE4, CPXM1, CUL7, CXCR5, CYP21A2, CYP2C8, CYP2D7, CYP2W1, CYS1, DDX23, DDX25, DEFA6, DGKB, DGKI, DHRS2, DLK1, DMD, DNAAF11, DNAH7, DNAJC16, DNAJC18, DOCK6, DPP4, DPY19L2, DRC9, DSC2, DYNLT2, EBF4, ECT2L, EFL1, EID3, EIF2A, ELOA2, EME2, ENTPD2, ENTPD8, EPHA2, EPX, EXOC3L4, FAH, FAM156A, FAM20A, FBN1, FBN3, FBXO36, FILIP1, FLG, FMN1, FPGT-TNNI3K, FREM1, GP1BB, GSTA4, HLA-A, HMGCLL1, HMX2, HOXC4, HS3ST1, IDUA, INSRR, INSYN1, IQSEC3, IRAK1, ITGA4, IZUMO4, JAM2, JMJD7, KANK4, KCNB1, KCNJ14, KCNK7, KDM8, KIF9, KLHDC9, KLHL18, KLRG2, KRT81, LBX2, LCN12, LEMD1, LGALS7, LGALS7B, LLGL1, LNX1, LOC102724594, LRIT3, LRRC10, LTK, LY6G5C, MAGEA2, MAGED4B, MAMDC4, MAN2C1, MAP1A, MAPK11, MAPK12, MGAM, MIA, MICAL1, MID1, MLXIPL, MMP23B, MSH5, MTNR1B, MUC1, MUSTN1, MX1, MYCBPAP, MYH14, MYO1A, MYSM1, NAALADL1, NECAB3, NEDD8-MDP1, NEURL1B, NEURL2, NEURL4, NEUROG3, NICN1, NKAIN4, NOP2, NPIPA3, NRBP2, NTN3, NUTM2D, ODAD3, OPLAH, OR2AG1, OVGP1, PCDH11Y, PCED1A, PDE10A, PDE6C, PDGFC, PDZD7, PGGHG, PIGQ, PLAC8L1, PLCB3, PLCG1, PLEKHB1, PLEKHG6, PLPPR3, POU2F2, PPARG, PRELP, PRKCE, PRKCG, PRODH2, PRPF3, PRSS56, PTPRN, PYROXD2, QPCT, RAB26, RAB3C, RAI14, RASSF4, RASSF8, RDH16, RDH5, RGL3, RGS8, RHPN1, RRH, RUNX1, RUNX3, SCN9A, SDR9C7, SGMS2, SGSM3, SH2D4A, SH2D5, SH3PXD2B, SHH, SIK1, SIX5, SLC4A5, SLC4A8, SLC67A1, SNX22, SPDYA, SPDYE3, SPTBN5, SREK1, SRPK3, ST6GALNAC3, SYNJ2BP-COX16, TACR1, TAF15, TAMM41, TBCEL-TECTA, TENT2, THADA, THNSL2, TM6SF1, TMEM191C, TMEM59L, TMEM98, TNFRSF10A, TNFRSF19, TP53TG3D, TPH1, TRIM73, TRIM74, TTLL9, TUBA8, TZMP1, UCN2, ULK4, UNC13D, UNC5CL, UTP14C, VEGFC, VWA5B2, WDR86, WNT9A, WWC2, XKR4, YPEL1, ZC3H12B, ZNF202, ZNF284, ZNF502, ZNF557, ZNF81, ZNF816-ZNF321P, ZNF843, ZNF853, ZNF862
